Paper: PMC4772951
Source: Rummagene, which extracts columns of genes from supplementary tables. Genes are given as human symbols even where the study used another organism, and not in the table's order.

Column: EMMM-8-268-s007.xls-GBMFC-GBM4_6_64
Caption: Source Data for Figure 3  Click here for additional data file
Genes (64): AKT2, ATF1, CD2BP2, CDC40, CDC5L, CDK12, CDK13, CELF1, CLK3, CSTF2, DDIT3, DHX16, DHX38, ESS2, FUS, HNRNPC, HNRNPLL, IVNS1ABP, JMJD6, MAGOHB, MBNL1, MBNL3, MPHOSPH10, MTREX, NOL3, PAPOLA, PCF11, POLR2D, PPP2CA, PRPF3, PRPF38A, PRPF38B, PRPF40A, PSMD9, PTBP2, PTBP3, QKI, RBFOX2, RBM25, RBM28, RBM8A, RSRC1, SFSWAP, SNRNP48, SNRPA, SNRPA1, SNRPD1, SON, SREK1, SRRM2, SRSF11, SRSF3, SRSF5, SYNCRIP, TARDBP, TFIP11, THOC2, TIA1, TSEN54, VIRMA, WTAP, ZNF326, ZNF638, ZRSR2

Column: EMMM-8-268-s007.xls-GBMFC-GBM4_8_17
Caption: Source Data for Figure 3  Click here for additional data file
Genes (16): DDIT3, FUS, HNRNPC, IVNS1ABP, NAA38, PPIG, PSMD9, QKI, RBM28, RSRC1, SRRM2, SRSF11, SRSF5, SYNCRIP, TSEN54, ZRSR2

Column: EMMM-8-268-s007.xls-GBMFC-GBM6_8_21
Caption: Source Data for Figure 3  Click here for additional data file
Genes (20): DDIT3, FUS, HNRNPC, IVNS1ABP, MBNL2, NSRP1, PSMD9, QKI, RBM25, RBM28, RBM8A, RSRC1, SRRM2, SRSF11, SRSF5, SYNCRIP, TIA1, TSEN54, ZNF638, ZRSR2

Column: EMMM-8-268-s007.xls-GBMFC-GBM4_6_8_14
Caption: Source Data for Figure 3  Click here for additional data file
Genes (14): DDIT3, FUS, HNRNPC, IVNS1ABP, PSMD9, QKI, RBM28, RSRC1, SRRM2, SRSF11, SRSF5, SYNCRIP, TSEN54, ZRSR2

Column: EMMM-8-268-s007.xls-GBMFCfinal-Gene_GBM468
Caption: Source Data for Figure 3  Click here for additional data file
Genes (68): AKT2, ATF1, CD2BP2, CDC40, CDC5L, CDK12, CDK13, CELF1, CLK3, CSTF2, DDIT3, DHX16, DHX38, ESS2, FUS, HNRNPC, HNRNPLL, IVNS1ABP, JMJD6, MAGOHB, MBNL1, MBNL2, MBNL3, MPHOSPH10, MTREX, NAA38, NOL3, NSRP1, PAPOLA, PCF11, POLR2D, PPIG, PPP2CA, PRPF3, PRPF38A, PRPF38B, PRPF40A, PSMD9, PTBP2, PTBP3, QKI, RBFOX2, RBM25, RBM28, RBM8A, RSRC1, SFSWAP, SNRNP48, SNRPA, SNRPA1, SNRPD1, SON, SREK1, SRRM2, SRSF11, SRSF3, SRSF5, SYNCRIP, TARDBP, TFIP11, THOC2, TIA1, TSEN54, VIRMA, WTAP, ZNF326, ZNF638, ZRSR2

Column: EMMM-8-268-s007.xls-Oncomine_under-Gene_Bredel_Brain2; EMMM-8-268-s007.xls-Lee_Brain-Gene_Lee_Brain; EMMM-8-268-s007.xls-Liang_Brain-Gene_Liang_Brain; EMMM-8-268-s007.xls-Murat_Brain-Gene_Murat_Brain; EMMM-8-268-s007.xls-Sun_Brain-Gene_Sun_Brain; and 1 more
Caption: Source Data for Figure 3  Click here for additional data file
Genes (137): AKT2, ATF1, BCAS2, CCAR2, CD2BP2, CDC40, CDC5L, CDK12, CDK13, CELF1, CELF2, CLK2, CLK3, CLK4, CRNKL1, CSTF2, CSTF3, CWC15, CWC27, DDIT3, DDX47, DDX5, DHX15, DHX16, DHX38, DHX8, ESS2, FASTK, FUS, GEMIN7, GEMIN8, GTF2F1, HNRNPA0, HNRNPC, HNRNPD, HNRNPH2, HNRNPH3, HNRNPLL, HNRNPM, HNRNPR, HNRNPU, IVNS1ABP, JMJD6, KYAT3, LSM1, LSM4, LSM6, MAGOH, MAGOHB, MBNL1, MBNL2, MBNL3, MPHOSPH10, MTREX, NAA38, NCBP1, NONO, NOVA1, NSRP1, NUDT21, PAPOLA, PCF11, PLRG1, POLR2A, POLR2D, POLR2F, POLR2L, PPARGC1A, PPIG, PPIH, PPIL1, PPP1R8, PPP2CA, PPP4R2, PRPF3, PRPF38A, PRPF38B, PRPF39, PRPF40A, PSMD9, PTBP1, PTBP2, PTBP3, QKI, RBFOX2, RBM17, RBM25, RBM28, RBM39, RBM4, RBM5, RBM8A, RBMX, RNPC3, RSRC1, RTCB, SCAF11, SF3A1, SF3B1, SFPQ, SMC1A, SMNDC1, SNRNP200, SNRNP27, SNRNP48, SNRPA, SNRPA1, SNRPD1, SNRPE, SNU13, SNW1, SON, SREK1, SREK1IP1, SRPK2, SRRM2, SRRT, SRSF10, SRSF11, SRSF12, SRSF3, SRSF5, SUGP2, SYNCRIP, TARDBP, TFIP11, THOC5, TIA1, TRA2B, TRPT1, U2AF1, U2AF2, VIRMA, WTAP, YTHDC1, ZNF638, ZRSR2

Column: EMMM-8-268-s007.xls-Oncomine_under-Unnamed_3; EMMM-8-268-s007.xls-Lee_Brain-Unnamed_3; EMMM-8-268-s007.xls-Murat_Brain-Unnamed_3; EMMM-8-268-s007.xls-Sun_Brain-Unnamed_3; EMMM-8-268-s007.xls-TCGABrainGBM-Unnamed_3
Caption: Source Data for Figure 3  Click here for additional data file
Genes (9): PTBP3, RBFOX2, SREK1, SRRT, SRSF10, SRSF11, SRSF3, SRSF5, SUGP2

Column: EMMM-8-268-s007.xls-Liang_Brain-Unnamed_3
Caption: Source Data for Figure 3  Click here for additional data file
Genes (11): HMGN2, PTBP3, RBFOX2, SNRNP200, SREK1, SRRT, SRSF10, SRSF11, SRSF3, SRSF5, SUGP2

Column: EMMM-8-268-s007.xls-Shai_Brain-Gene_Shai_Brain
Caption: Source Data for Figure 3  Click here for additional data file
Genes (136): AKT2, ATF1, BCAS2, CCAR2, CD2BP2, CDC40, CDC5L, CDK12, CDK13, CELF1, CELF2, CLK2, CLK3, CLK4, CRNKL1, CSTF2, CSTF3, CWC15, CWC27, DDIT3, DDX47, DDX5, DHX15, DHX16, DHX38, DHX8, ESS2, FASTK, FUS, GEMIN7, GEMIN8, GTF2F1, HNRNPA0, HNRNPC, HNRNPD, HNRNPH2, HNRNPH3, HNRNPLL, HNRNPM, HNRNPR, HNRNPU, IVNS1ABP, JMJD6, KYAT3, LSM1, LSM4, LSM6, MAGOH, MAGOHB, MBNL1, MBNL2, MBNL3, MPHOSPH10, MTREX, NAA38, NCBP1, NONO, NOVA1, NSRP1, NUDT21, PAPOLA, PCF11, PLRG1, POLR2A, POLR2D, POLR2F, POLR2L, PPARGC1A, PPIG, PPIH, PPIL1, PPP1R8, PPP2CA, PPP4R2, PRPF3, PRPF38A, PRPF38B, PRPF39, PRPF40A, PSMD9, PTBP1, PTBP2, PTBP3, QKI, RBFOX2, RBM17, RBM25, RBM28, RBM39, RBM4, RBM5, RBM8A, RBMX, RNPC3, RSRC1, SCAF11, SF3A1, SF3B1, SFPQ, SMC1A, SMNDC1, SNRNP200, SNRNP27, SNRNP48, SNRPA, SNRPA1, SNRPD1, SNRPE, SNU13, SNW1, SON, SREK1, SREK1IP1, SRPK2, SRRM2, SRRT, SRSF10, SRSF11, SRSF12, SRSF3, SRSF5, SUGP2, SYNCRIP, TARDBP, TFIP11, THOC5, TIA1, TRA2B, TRPT1, U2AF1, U2AF2, VIRMA, WTAP, YTHDC1, ZNF638, ZRSR2

Column: EMMM-8-268-s007.xls-Shai_Brain-Unnamed_3
Caption: Source Data for Figure 3  Click here for additional data file
Genes (10): HMGN2, PTBP3, RBFOX2, SREK1, SRRT, SRSF10, SRSF11, SRSF3, SRSF5, SUGP2
